Paper: PMC10846535
Gene lists read by software from the paper's tables and supplementary files (Rummagene). Names were converted to human gene symbols, whatever the organism studied; row order is not kept.

Column: dmm-17-050431-s1.pdf-1-Human
Genes (13): SOCS3, MS4A2, CHAC1, PFKFB3, ANXA3, COL23A1, FFAR3, MAP2K6, TRIM71, SORT1, GPR42, MMP9, GPR84
